Paper: PMC10636117
Source: Rummagene, which extracts columns of genes from supplementary tables. Genes are given as human symbols even where the study used another organism, and not in the table's order.

Column: 41598_2023_Article_46628.nxml--Upregulated_genes
Caption: of specific lists of DEGs for each STAT3 phosphorylation state. The top 30 DEGs (1**5**)  30 most DEGs regulated by both Y705 and S727 phosphorylation (SD vs. shSTAT3)Gene symbolLCP1PTX3GBP1EDN2TRIM22CLEC4ECTSSUBDTNFAIP3ROR1TAGLNANKRD1MYL9C1SSNAI2
Genes (14): SLC6A13, TEAD2, KCNJ13, PLXDC2, PLPPR5, SLCO4C1, TMT1A, CFI, A1CF, FGB, ANKS4B, AMACR, DDIT4, CNTN6

Column: 41598_2023_Article_46628.nxml--Unnamed_3
Genes (15): UBD, LCP1, CLEC4E, TNFAIP3, GBP1, C1S, PTX3, MYL9, SNAI2, CTSS, TAGLN, TRIM22, EDN2, ANKRD1, ROR1
